Gene lists read by software from the paper's tables and supplementary files (Rummagene). Names were converted to human gene symbols, whatever the organism studied; row order is not kept.

Genes (93): ACER3, ACVRL1, ADAM9, AKT1, AKT1S1, ARAF, AXL, BCL2, BCL2L1, BID, BMP2, BMX, BSG, CBLB, CCND1, CCND2, CDC20, CDH1, CDH2, CDKN1A, CDKN2A, CSK, CXCL1, DUSP1, DUSP3, DUSP6, EIF4EBP1, EPAS1, ERBB2, ERBB3, FGF1, FGF10, FGF2, FGF7, FGF9, FGFR1, FGFR2, FGFR3, FGFR4, FLT1, FN1, FOSL1, FRS2, FRS3, GATA3, GLI1, HIF1A, HPSE, JAG1, MAP2K2, MAPK14, MDM2, MET, MMP2, MMP9, MTOR, MYC, NF1, NOTCH1, NOTCH2, PIK3CA, PIK3CB, PIK3IP1, PIK3R1, POU5F1, PTCH1, PTEN, PTGS2, PTP4A1, PTPN1, RB1, RPS6, S1PR1, SMO, SNAI1, SNAI2, SP2, SPHK1, SPRY1, SRC, TIMP1, TIMP2, TP53, TP63, TP73, TSC1, TSC2, USP7, VEGFA, VPS33B, WNT2, ZEB1, ZEB2
Column: pone.0165856.s007.xlsx-Sheet1-S1_Table_Genes_comprising_the_custom_bladder_cancer_microfluidics_panel_and_corresponding_assays; pone.0165856.s007.xlsx-Sheet1-Unnamed_2
Caption: biology [18–31], as well as two housekeeping genes for data normalization (Figs 1A and **S1**)  Genes comprising the custom bladder cancer microfluidics panel and corresponding assays.(XLSX)  Click here for additional data file

Genes (23): ACER3, AXL, BID, CDH1, DUSP1, ERBB2, ERBB3, FGFR3, FOSL1, GATA3, HIF1A, HPSE, JAG1, MMP9, PIK3IP1, PTP4A1, RPS6, SNAI2, SPHK1, SRC, TIMP1, TIMP2, ZEB2
Column: pone.0165856.s008.xlsx-Sheet_1-S2_Table_Bladder_cancer_panel_genes_significanly_differentially_expressed_between_basal_and_luminal_samples_from_the_Choi_discovery_cohort
Caption: our panel overlapped with the BASE47 Damerauer [10] and Choi [14] basal/luminal signatures, respectively (**S2 Table**)  Bladder cancer panel genes significanly differentially expressed between basal and luminal samples from the Choi discovery cohort.(XLSX)  Click here for additional data file

Paper: PMC5112874
